Paper: PMC12627987
Gene lists read by software from the paper's tables and supplementary files (Rummagene). Names were converted to human gene symbols, whatever the organism studied; row order is not kept.

Column: MRD-92-e70069-s001.docx-1-Gene
Genes (5): DGCR8 DPPA2 DPPA4 EIF1AX KDM5B
